Paper: PMC11882514
Source: Rummagene, which extracts columns of genes from supplementary tables. Genes are given as human symbols even where the study used another organism, and not in the table's order.

Column: fpsyt-15-1429953.nxml-Table_2-UniProt_access_code
Genes (12): CKB, GDA, GNAO1, GSTP1, HSP90AA1, HSP90AB1, HSPD1, INA, LDHB, PRDX2, YWHAG, YWHAZ
